Gene lists read by software from the paper's tables and supplementary files (Rummagene). Names were converted to human gene symbols, whatever the organism studied; row order is not kept.

Genes (318): ABL1, ACKR3, ACVR2A, AKT1, AKT2, AKT3, ALK, APC, AR, ARAF, ARHGEF12, ARID5B, ARNT, ASXL1, ATM, AXIN2, AXL, BAP1, BARD1, BAX, BCL11A, BCL11B, BCL2L1, BCL2L11, BCL6, BCR, BRAF, BRCA1, BRCA2, BRD4, BRIP1, BTG2, BUB1B, CALR, CARM1, CASP8, CBFA2T3, CBL, CCND2, CCND3, CCNE1, CD274, CD276, CD36, CDC73, CDH1, CDH11, CDK4, CDK6, CDKN1A, CDKN2A, CDKN2B, CDKN2C, COL1A1, CREBBP, CRKL, CRTC1, CSF1, CSF1R, CSF3R, CTLA4, CTNNA1, CTNNB1, CXCR4, CYLD, CYP19A1, DAZAP1, DDR1, DDR2, DICER1, DKK3, DNMT1, DNMT3B, DTX1, E2F3, EGFL7, EGFR, EGR1, ELF4, EML4, EP300, EPAS1, ERBB2, ERBB3, ERBB4, ERCC2, ERG, ESR1, ETS1, ETV4, ETV5, ETV6, EWSR1, EZH2, EZR, FANCA, FANCD2, FBXW7, FCGR2B, FES, FGF10, FGF23, FGF3, FGF4, FGF6, FGFR1, FGFR2, FGFR3, FGFR4, FH, FLCN, FLI1, FLT1, FLT3, FLT4, FOXA1, FOXO1, FOXO3, FOXP1, FSTL3, GATA2, GATA3, GLI1, GNAS, GNB1, GPC3, GSK3B, HDAC1, HGF, HIF1A, HOXA3, HOXB13, HOXD13, HRAS, HSP90AA1, IDH2, IFNGR1, IGF1, IGF1R, IGF2, IKZF1, IL6ST, IL7R, INHA, INHBA, INPP4B, INPP5D, INSR, IRF1, IRS1, IRS2, JAK1, JAK2, JAK3, JARID2, JUN, KDM4C, KDR, KIT, KLF4, KLF5, KRAS, LATS1, LEF1, LIFR, LMNA, LRP5, LRP6, LRRK2, MALT1, MAP2K1, MAPK1, MAX, MDM2, MECOM, MEN1, MERTK, MET, MITF, MKI67, MLH1, MSH2, MSH3, MSH6, MSI2, MST1R, MTOR, MYC, NBN, NCOA1, NCOA3, NCOA4, NDRG1, NF1, NF2, NFATC2, NFE2L2, NFIB, NFKB2, NFKBIA, NKX2-1, NOTCH1, NOTCH2, NOTCH3, NRAS, NRG1, NTRK1, NTRK2, NTRK3, PALB2, PAX3, PAX7, PAX8, PBRM1, PBX1, PDCD1, PDGFB, PDGFRA, PDGFRB, PDK1, PGR, PIK3CA, PIK3CB, PIK3CD, PIK3CG, PIM1, PLAG1, PLCG1, PML, PMS2, PPARG, PPM1D, PRDM1, PREX2, PRKAR1A, PRKCI, PRKD1, PRKDC, PRRX1, PTCH1, PTEN, PTK6, PTPN2, PTPN6, PTPRC, PTPRS, RAC2, RAD51C, RAF1, RARA, RB1, RECQL4, REST, RET, RHOA, RNF213, RNF43, ROBO1, ROS1, RUNX1T1, RUNX2, RXRA, SALL4, SETBP1, SETD5, SFRP1, SFRP2, SFRP4, SIX1, SMAD2, SMAD3, SMAD4, SMARCB1, SMO, SOCS2, SOS1, SOX17, SOX2, SOX9, SPOP, SRC, STAT1, STAT3, STAT4, STAT5A, STAT5B, STAT6, STIL, STK11, SUZ12, SYK, TAL1, TBX3, TCF7L2, TERT, TET1, TET2, TFE3, TFG, TGFBR1, TGFBR2, TNFRSF11A, TP53, TP63, TRAF2, TRAF3, TSC1, TSC2, TSHR, VEGFA, VHL, VTCN1, WT1, WWTR1, XIAP, YAP1, ZBTB16, ZNF703
Column: DataSheet_1.docx-4-Gene_code_symbol
Caption: were provided by cBioPortal, which were extracted from nine studies with 1,023 samples ( **Supplementary Table 1**)  Click here for additional data file

Genes (9): BCR, CDK4, EGFR, ESR1, FLT1, HDAC1, MTOR, PDGFRB, PRKCA
Column: fonc-12-989077.nxml--Target
Caption: (score = 5) after prioritization. Molecular mechanism of the 12 genes were listed in **Table 3**  The molecular evidence of the 12 highest five functional annotations to PCCDKN2ACTNNB1BRCA2ARCCND2PMLMYCCCND3STAT3ZBTB16EGFRESR1

Genes (12): AR, BRCA2, CCND2, CCND3, CDKN2A, CTNNB1, EGFR, ESR1, MYC, PML, STAT3, ZBTB16
Column: fonc-12-989077.nxml--Genes

Paper: PMC9752886
